Gene lists read by software from the paper's tables and supplementary files (Rummagene). Names were converted to human gene symbols, whatever the organism studied; row order is not kept.

Genes (1399): A2M, AARS1, ABCA2, ABCB8, ABCD3, ABCF2, ABHD12, ABHD4, ABHD6, ABL1, ABLIM1, ABLIM3, ABR, ACAA1, ACAT2, ACBD5, ACER3, ACO2, ACP2, ACSL1, ACTB, ACTG1, ACTL6A, ACTN4, ACTR1A, ACTR2, ACTR3, ADAMTS1, ADAMTS4, ADAR, ADCY2, ADCY7, ADGRG1, ADIPOR2, ADISSP, ADO, ADORA1, ADPGK, AGFG1, AGRN, AHCYL2, AHNAK, AHSA1, AK3, AKAP13, AKAP6, ALKBH5, AMER2, AMFR, AMOTL2, AMY2B, AMZ2, ANAPC2, ANAPC4, ANGEL1, ANKH, ANKRD10, ANKRD17, ANKRD27, ANKRD40, ANKS1A, ANKS3, ANLN, ANO8, ANP32E, ANXA4, ANXA5, AOPEP, AP1B1, AP1M1, AP2A2, AP2B1, AP2M1, AP3B1, AP3D1, AP3S2, APBA1, APCDD1, APEX1, APH1B, APLNR, APOLD1, APPL1, APPL2, AQP4, ARAP1, ARFGAP2, ARHGAP23, ARHGAP33, ARHGAP35, ARHGEF10L, ARHGEF11, ARHGEF3, ARHGEF37, ARHGEF40, ARHGEF7, ARL1, ARL2, ARL6IP5, ARLN, ARNT2, ARPC5, ARRB2, ASAH1, ASB1, ASB13, ASB6, ASCC2, ASPH, ASPSCR1, ATF3, ATF7, ATG13, ATG4B, ATG9A, ATP11A, ATP13A2, ATP1A2, ATP1B2, ATP5F1C, ATP5PO, ATP6V1E1, ATP8A1, ATXN1L, ATXN7L3, ATXN7L3B, AZIN1, B4GALNT4, BACE1, BAG3, BAG5, BAZ2B, BCAR1, BCL2L2, BCL6, BDNF, BDP1, BIRC6, BLTP1, BLVRA, BNIP3L, BPNT2, BRAT1, BRD3, BRF1, BRSK2, BRWD1, BSDC1, BSG, BTBD1, BTBD2, C19orf53, C1QC, C1orf198, C1orf52, C22orf23, C2CD2, C2orf76, C3, C5orf22, CAB39, CACFD1, CACNA1B, CACYBP, CADM3, CALM1, CALM3, CALU, CAMK2G, CAMTA2, CANX, CAPN2, CAPS, CARNS1, CARS2, CASD1, CASKIN2, CASP3, CBX1, CBX7, CC2D1A, CCAR2, CCDC107, CCDC124, CCDC152, CCDC159, CCDC167, CCDC86, CCDC9, CCDC92, CCND1, CCND3, CCNT2, CCPG1, CCSER2, CCT6A, CCT7, CD2BP2, CD34, CD4, CD47, CD53, CD68, CD83, CDC123, CDC25B, CDC42BPB, CDC42EP1, CDC42EP4, CDK17, CDK9, CDKN1B, CDR2L, CDS2, CEND1, CEP20, CEP44, CERK, CERS2, CERS4, CFDP1, CFL2, CGGBP1, CGNL1, CHD2, CHERP, CHFR, CHGB, CHID1, CHMP2B, CHPF, CHST2, CIC, CIITA, CINP, CIPC, CIRBP, CKB, CLCN3, CLCN6, CLDN5, CLDND1, CLEC11A, CLEC3B, CLIC4, CLIP1, CLIP2, CLIP4, CLTB, CLU, CMC2, CMTM5, CNDP2, CNN3, CNOT1, CNOT7, CNP, CNRIP1, CNTN2, COASY, COBL, COG1, COL9A2, COL9A3, COLGALT1, COMT, COPA, COPE, COPS3, COPS7A, COQ5, CORO1C, CORO2B, COX7A2L, CPEB1, CPEB4, CPLX1, CPLX2, CRCP, CREBL2, CRTC3, CRY2, CRYBG3, CSE1L, CSF1R, CSF3R, CSPG4, CSRNP1, CSTF2T, CTBP1, CTDSP1, CTIF, CTNNA1, CTNND1, CTU2, CUEDC1, CX3CL1, CXXC1, CYBC1, CYFIP2, CYP51A1, CYTH1, DAAM2, DAD1, DAP, DAPK3, DAZAP2, DBN1, DCAF8, DCLK2, DCUN1D2, DDIT4, DDOST, DDRGK1, DDX1, DDX17, DDX18, DDX23, DDX41, DDX42, DDX49, DDX56, DDX6, DEGS1, DELE1, DENND3, DENND5A, DGCR6L, DGCR8, DGKD, DGUOK, DHRS1, DHRS3, DIABLO, DICER1, DIDO1, DIP2B, DIPK1B, DIXDC1, DLC1, DLG2, DNAAF9, DNAJA1, DNAJA4, DNAJB6, DNAJB9, DNAJC18, DNAJC5, DNM2, DNM3, DOCK9, DPP3, DPP7, DPP8, DPYSL2, DPYSL3, DRG2, DSCAML1, DST, DSTYK, DTNA, DTYMK, DUSP3, DUSP8, DVL3, DYNC1H1, E4F1, EAPP, ECH1, ECHS1, EDIL3, EEA1, EEF1D, EEF2, EFHD1, EFHD2, EFR3B, EGLN2, EHD1, EI24, EIF2AK1, EIF2B2, EIF2B5, EIF3G, EIF3L, EIF4A2, EIF4G1, EIF5A, EIF5B, EIPR1, ELAVL1, ELN, ELOA, ELOVL2, ELP1, EMC10, EMP1, ENO2, ENPP2, ENTPD6, ENTR1, EPB41L1, EPHX1, EPN2, EPS15, ERBB3, ETFB, EVI2A, EVI5L, EVL, EXOC7, EXOSC10, EXOSC7, EZH1, FA2H, FAIM2, FAM120AOS, FAM162A, FAM168A, FAM174A, FAM174C, FAM181B, FAM20B, FAM219A, FAM241B, FASN, FASTK, FASTKD4, FAXDC2, FBRSL1, FBXO3, FBXO32, FCHO1, FCHO2, FDFT1, FEZ1, FGFR1, FKBP1A, FLNC, FLT1, FMNL2, FNBP1, FOS, FRS2, FSD1L, FTH1, FTO, FUS, FUT8, FZR1, G3BP1, GAB2, GABARAPL1, GAK, GAL3ST1, GALC, GALNT2, GAPDH, GAS6, GATAD2A, GATB, GDAP1, GDE1, GDF1, GDI2, GFER, GID8, GIPC1, GIT1, GK5, GLG1, GLO1, GLS, GLT8D1, GMPR, GNA12, GNAO1, GNAZ, GNG12, GNG7, GNL3, GOLGA7, GOLGB1, GOLIM4, GOLT1B, GOT2, GPBP1L1, GPD1, GPM6A, GPN1, GPR107, GPR37, GPRC5B, GPSM2, GRAMD1A, GSN, GSPT1, GTF2A2, GTF3A, GZF1, H2AX, H2AZ2, H3-3B, HACD2, HCLS1, HDGFL2, HDLBP, HECA, HECTD1, HECTD3, HEPACAM, HERPUD1, HERPUD2, HEXIM1, HID1, HINFP, HINT3, HIPK2, HMG20B, HMGCS1, HMGN3, HNRNPA3, HNRNPDL, HNRNPF, HNRNPH1, HNRNPH3, HNRNPK, HNRNPU, HR, HS1BP3, HSBP1, HSP90AA1, HSP90B1, HSPA13, HSPA2, HSPA8, HSPA9, HSPD1, HSPH1, ID3, IFI16, IFNGR2, IGSF21, IGSF8, IL17D, IL18, ILF3, ILK, IMP4, INF2, INIP, INPP1, INPP5D, INPP5K, IP6K2, IPO9, IQCB1, IRF3, IRGQ, IST1, ITGB4, ITGB8, ITM2C, ITPK1, ITPKB, JAGN1, JAK1, JAM2, JAM3, JKAMP, JMJD1C, JOSD1, JUND, KANK1, KAT14, KATNAL1, KBTBD11, KCNAB2, KCTD12, KCTD13, KCTD2, KDELR2, KDM4B, KDM4C, KHSRP, KIAA0232, KIDINS220, KIF13B, KIF1A, KIF1C, KIF3C, KIF5A, KIF5B, KLC1, KLF9, KLHDC10, KLHL22, KLHL32, KRAS, KXD1, LAMTOR4, LANCL2, LAPTM5, LARP4B, LARS1, LASP1, LCP1, LDB3, LDLR, LDLRAD4, LEMD2, LENG8, LETMD1, LIFR, LIMCH1, LIME1, LIN7C, LITAF, LMAN1, LMBRD1, LMF2, LMLN, LMO2, LPIN1, LRRC58, LRRC59, LSAMP, LSM10, LTAP1, LUC7L, LZTR1, LZTS2, MAEA, MAFK, MAG, MAGI2, MAN1B1, MAN2A1, MAN2B1, MANBAL, MAP1A, MAP2K2, MAP4, MAP4K4, MAP7, MAP7D1, MAPK1, MAPK8IP2, MAPK8IP3, MAPRE2, MAPRE3, MARCHF8, MARCKS, MARK3, MAT2A, MAU2, MAX, MBD3, MBOAT7, MCL1, MCM3AP, MCM7, MCUB, MDH2, ME2, MEAF6, MED10, MED11, MED16, MED21, MED8, MFAP3L, MFF, MFN2, MGAT3, MGAT5, MICU2, MIDN, MINDY2, MIS12, MKLN1, MKNK2, MLF2, MLLT1, MMS19, MOB2, MOB3B, MPC2, MPDU1, MPI, MPP2, MPV17L2, MRAS, MRPL28, MRPL37, MRPL4, MRPL42, MRPL52, MRPS14, MRPS2, MRPS25, MRPS26, MS4A6A, MSANTD4, MSI2, MSMO1, MSRB2, MT2A, MTCL2, MTHFD1L, MTMR10, MTMR2, MTMR3, MTR, MTSS1, MUL1, MVB12B, MXD4, MXI1, MYH14, MYH7B, MYH9, MYL12B, MYLK, MYO10, MYO1E, MYO5A, MYO9B, MYORG, MYRF, MYSM1, MZF1, NACA, NACC1, NACC2, NADK, NADK2, NAP1L4, NAPG, NARS1, NASP, NAT9, NAV1, NBN, NCAM1, NCBP2, NCKAP5L, NCOR2, NDRG1, NDRG2, NDRG4, NDST1, NDUFA8, NDUFB1, NDUFB7, NDUFC2, NDUFS2, NDUFS7, NEBL, NEFL, NEK9, NELFB, NENF, NEO1, NEURL4, NFASC, NFIC, NFKBIA, NFKBIB, NHERF1, NIBAN2, NIPAL3, NIPAL4, NISCH, NLGN2, NOL10, NOL4L, NOL8, NPC1, NPLOC4, NPTXR, NR3C1, NRXN2, NSD1, NTRK2, NUCB1, NUP62, NXF1, NXPE3, OAT, OAZ1, OBSL1, OGDH, OLA1, OXR1, OXSR1, PADI2, PAFAH1B2, PAICS, PAK4, PALM, PAPSS1, PAQR4, PAQR6, PARP1, PARVG, PBXIP1, PCED1A, PCMT1, PCNX2, PDCD6, PDCD6IP, PDE4B, PDGFA, PDIA3, PDIA6, PDK2, PDLIM2, PDLIM4, PDXP, PEDS1, PELI1, PELP1, PEMT, PER1, PER3, PEX10, PEX5L, PGAP2, PGAP4, PGD, PGLS, PHAF1, PHC2, PHF10, PHF2, PHF20, PHLDA3, PHLDB1, PHRF1, PI4K2A, PIGT, PIH1D1, PIK3IP1, PIK3R1, PIM3, PINK1, PIP4K2B, PIP5K1C, PITHD1, PJA2, PKD2, PKN1, PKP4, PLCB2, PLCG1, PLD3, PLEKHB1, PLEKHG3, PLEKHH1, PLEKHM2, PLPP3, PLXDC2, PLXNB1, PMEPA1, PML, PMP22, PMPCA, PMVK, PNISR, PNMA1, PNMA8B, PNN, PNO1, PNPLA2, PNRC2, PODXL, PODXL2, POLDIP2, POLDIP3, POLE3, POLE4, POLR1E, POLR1G, POLR2L, POMGNT1, POMT2, PPFIA1, PPFIA4, PPID, PPIG, PPIL2, PPM1A, PPM1F, PPM1G, PPP1CB, PPP1R12B, PPP1R15A, PPP1R16B, PPP1R37, PPP1R3E, PPP1R9B, PPP2R2C, PPP2R2D, PPP2R5A, PPP3R1, PPP4R3A, PPP6R1, PRCP, PRDX3, PRIMA1, PRKAR1A, PRKCSH, PRKRIP1, PRORP, PRPF19, PRRC2C, PSEN1, PSMA4, PSMB1, PSMB3, PSMB6, PSMB7, PSMC5, PSMD13, PSMD4, PSMD9, PSMF1, PTBP1, PTGDS, PTK2, PTOV1, PTPA, PTPRA, PTPRD, PTPRF, PTPRM, PTTG1IP, PYCR2, QKI, QRSL1, QSOX1, QTMAN, R3HDM4, RAB10, RAB11B, RAB11FIP3, RAB1B, RAB22A, RAB2A, RAB30, RAB31, RAB35, RAB4B, RAB5A, RAB6A, RAB8A, RABGGTA, RABL6, RAD21, RAD23B, RALGDS, RALGPS1, RANGAP1, RAP1A, RAP1GAP, RARS1, RBL2, RBM5, RDX, REEP2, RELL1, RETREG2, REV1, RFFL, RGS1, RHBDD2, RHOA, RHOB, RHOT2, RHOU, RIC8A, RIF1, RILPL1, RIOK3, RMND5A, RMND5B, RNASEH2C, RNF115, RNF13, RNF14, RNF166, RNF187, RNF220, RNPEP, ROGDI, RPAIN, RPL15, RPN1, RPS12, RPS16, RPS5, RRAGD, RRBP1, RRP1, RSAD1, RSL1D1, RSRP1, RSU1, RTCB, RTF2, RTL6, RTN4, RUFY1, RUNDC3A, RXRA, S100PBP, SALL1, SAMD4A, SAMD8, SAP18, SART1, SASH1, SAT2, SBF1, SC5D, SCAF1, SCAMP2, SCCPDH, SCD, SCRN1, SDC3, SDHAF3, SEC13, SEC14L2, SEC23IP, SECISBP2L, SELENOI, SELENON, SELENOP, SELENOT, SEMA4B, SEPTIN10, SEPTIN2, SEPTIN3, SEPTIN4, SERINC1, SERP1, SERPINB6, SERPINE2, SERPINH1, SERTAD3, SESTD1, SEZ6L, SF3B1, SFSWAP, SFT2D1, SFXN1, SGMS1, SGSM2, SH2B1, SH3BP4, SH3BP5L, SH3GL3, SH3GLB2, SH3PXD2A, SHTN1, SIK3, SIN3B, SIRT2, SKI, SLAIN1, SLC11A2, SLC12A2, SLC1A3, SLC25A10, SLC25A29, SLC25A37, SLC25A44, SLC25A46, SLC2A1, SLC35A4, SLC38A1, SLC39A1, SLC39A13, SLC39A3, SLC39A6, SLC3A1, SLC41A1, SLC41A3, SLC43A2, SLC48A1, SLC66A2, SLC8B1, SLC9A9, SLC9B2, SLCO1A2, SLCO2B1, SLCO3A1, SLCO4A1, SLF2, SMARCA2, SMARCA4, SMARCA5, SMG6, SMG7, SMIM13, SMIM14, SMOX, SMPD1, SNAP23, SNAP25, SNAPC2, SNCG, SNRNP70, SNX1, SNX17, SNX6, SNX8, SON, SORBS3, SOX10, SOX13, SPACA9, SPAG16, SPAG9, SPARCL1, SPART, SPAST, SPATA2, SPCS1, SPDL1, SPRED1, SPRY2, SQSTM1, SRCIN1, SREBF2, SRGAP2, SRGN, SRI, SRP14, SRP54, SRP68, SRPRA, SRRM2, SRSF5, SRSF6, SSBP2, SSBP3, SSR3, SSU72, STAB1, STARD3, STARD9, STAT3, STAU1, STK25, STOML1, STOX2, STRN4, STT3A, STX16, STXBP6, SUDS3, SUN2, SUPT20H, SUPT5H, SURF4, SV2A, SWAP70, SYNE1, SYNGR1, SYNGR2, SYNJ2, SYNRG, SYT11, TAB1, TACC1, TADA3, TAF10, TAF11, TAF13, TAF6, TAGLN3, TANGO2, TAOK1, TAPT1, TASOR, TBC1D10B, TBC1D12, TBC1D13, TBC1D17, TBC1D5, TBCD, TBL3, TCN2, TCOF1, TCTA, TDRP, TF, TFEB, TFRC, TGFA, TGOLN2, THUMPD3, TIMM10B, TIMM13, TIMM17A, TIMMDC1, TIMP2, TJP1, TJP2, TLE5, TLN1, TLN2, TMBIM1, TMCC2, TMCC3, TMED2, TMED5, TMED7, TMEM106B, TMEM123, TMEM127, TMEM132A, TMEM147, TMEM175, TMEM181, TMEM184B, TMEM222, TMEM245, TMEM25, TMEM259, TMEM42, TMEM43, TMEM59L, TMEM94, TMEM9B, TMUB1, TMUB2, TNFAIP2, TNFRSF14, TNFRSF1B, TNFRSF21, TNIP1, TNIP2, TNK2, TNRC18, TNS1, TOLLIP, TOMM70, TOX4, TPCN1, TPM3, TPP1, TRABD, TRAK2, TRAM1, TRAPPC2L, TRAPPC6B, TREH, TRIM23, TRIM3, TRIM41, TRIO, TRIP6, TRPM2, TSC1, TSC22D4, TSLIG3A, TSPAN14, TSPAN3, TSPYL1, TSPYL4, TTC7B, TTL, TTLL3, TTLL5, TTLL7, TTYH1, TUB, TUBA1B, TUBB3, TUBB4A, TUBG2, TUBGCP6, TULP4, TUSC1, TXNL1, TYK2, TYRO3, UBAP1, UBAP2L, UBE2G2, UBE2R2, UBE3B, UBE3C, UBL3, UBQLN1, UBR2, UBR3, UBXN11, UBXN6, UCHL1, ULK3, UNC5B, UQCC2, USB1, USF2, USP12, USP14, USP22, USP36, USP47, USP5, UVRAG, VAC14, VAMP3, VAMP8, VAPA, VASH1, VAT1, VCP, VEZT, VKORC1, VOPP1, VPS11, VPS26A, VPS26B, VPS37C, VTI1B, VWF, WBP1L, WDFY1, WDR1, WDR11, WDR26, WDR45B, WDR81, WDR82, WFS1, WIPI2, WLS, WNK1, WSB2, WSCD1, XPC, XRCC6, YIF1B, YPEL2, YPEL5, YTHDC2, YWHAG, YWHAH, ZBTB14, ZBTB17, ZBTB4, ZBTB47, ZC3H11A, ZC3H7A, ZC3H7B, ZCCHC24, ZCRB1, ZDHHC4, ZDHHC7, ZDHHC8, ZFAND5, ZFP36L1, ZFP90, ZFR, ZFYVE21, ZHX2, ZKSCAN1, ZMIZ1, ZNF22, ZNF24, ZNF280D, ZNF316, ZNF317, ZNF326, ZNF337, ZNF358, ZNF414, ZNF507, ZNF524, ZNF579, ZNF592, ZNF605, ZNF638, ZNF652, ZNF664, ZNF708, ZNF768, ZNF787, ZRANB2, ZSWIM8, ZYG11B, ZYX, ZZEF1
Column: 41467_2020_20087_MOESM11_ESM.xlsx-Supplementary_Data_8B-MohammadiVg_BRNSPC
Caption: S-LDSC. We determined that the non-coding annotations retained the bulk of the overall signals (**8**)  Supplementary Dataset 8

Genes (1401): AASS, ABCB10, ABI1, ABL1, ACAP2, ACAP3, ACBD3, ACSBG1, ACTB, ACTN1, ACTN4, ACTR10, ACTR1A, ACTR2, ADAMTS1, ADAR, ADCK5, ADCY6, ADCY7, ADD1, ADGRA3, ADGRG1, ADGRL1, ADGRL2, ADNP, ADPGK, ADRM1, AGFG2, AGO4, AHDC1, AHNAK, AIFM2, AKAP8, AKT1, AKT2, ALG3, ALS2, AMOTL1, ANAPC15, ANG, ANGEL1, ANGPTL2, ANGPTL6, ANKFY1, ANKRD13A, ANKRD13D, ANKS1A, ANKZF1, ANTXR2, ANXA7, AOPEP, AOX1, AP1B1, AP1G2, AP1M1, AP2B1, AP2S1, AP4M1, APBA3, APEX1, APPBP2, ARCN1, ARF3, ARF6, ARFGAP1, ARFGAP2, ARFIP2, ARGLU1, ARHGAP1, ARHGAP23, ARHGAP33, ARHGAP5, ARHGEF11, ARHGEF17, ARHGEF2, ARID1B, ARL4D, ARL5A, ARL6IP5, ARMC6, ARMH3, ARPC1B, ARPC5L, ATE1, ATF3, ATG101, ATG16L2, ATG2A, ATG9A, ATL1, ATOSA, ATP10A, ATP1A1, ATP2B4, ATP5F1B, ATP5PO, ATP6V0A1, ATP6V1E1, ATP9B, ATR, ATXN1L, ATXN7, ATXN7L3, AUP1, AXL, B2M, B4GALT1, B4GALT2, B4GALT3, B4GALT5, BABAM1, BAD, BAG5, BANP, BAZ1B, BAZ2A, BBS1, BCAT2, BCKDK, BCL2L2, BCL6, BCL9L, BCS1L, BID, BIRC6, BLZF1, BMS1, BPNT2, BRD7, BRMS1, BROX, BRSK1, BSDC1, BTBD6, BTF3, BTN2A1, BUD13, C18orf21, C19orf12, C1QA, C1R, C1S, C1orf35, C8orf33, CAB39, CABIN1, CACNA2D1, CACNB3, CACUL1, CALCOCO1, CALM3, CAMK1, CAMK2G, CAMLG, CAMSAP1, CANT1, CANX, CAP1, CAPN1, CAPN2, CAPNS1, CASKIN2, CAV1, CAVIN1, CBX6, CBX7, CCAR2, CCDC107, CCDC152, CCDC159, CCDC28A, CCDC61, CCDC85C, CCDC97, CCNI, CCNY, CCS, CCT2, CCT7, CD14, CD248, CD2AP, CD53, CD74, CDC27, CDC42BPB, CDC42SE1, CDC50A, CDC5L, CDK17, CDK19, CDK5RAP2, CDV3, CEBPB, CEBPG, CELF2, CEP20, CEP70, CEP85L, CERS2, CETN3, CFAP36, CHCHD4, CHCHD6, CHD4, CHERP, CHFR, CHKA, CHMP1B, CHP1, CHRM3, CHST10, CIC, CIMAP3, CIRBP, CITED4, CIZ1, CKAP5, CLASP1, CLASRP, CLCN3, CLIC4, CLK1, CLPTM1, CLSTN1, CLTA, CLTB, CLUH, CMAS, CMTM6, CNN1, CNN3, CNNM3, CNOT1, CNOT11, CNOT12, CNP, CNPPD1, CNPY3, COG3, COL1A2, COL3A1, COL4A1, COLGALT1, COMMD1, COMMD6, COPA, COPE, COPS2, COPS7A, COPS7B, COQ9, CORO1C, CPED1, CPSF4, CPSF7, CREB3L2, CRK, CRKL, CRLS1, CRTC3, CSDE1, CSNK1D, CSNK1E, CSNK1G2, CSPG4, CSRNP1, CTC1, CTCF, CTDP1, CTNNA1, CTNND1, CTSD, CTTN, CUEDC2, CUL4A, CUX1, CXCR5, CXXC1, CYB5B, CYBC1, DACT3, DAD1, DAG1, DAZAP2, DBR1, DCAF1, DCAF10, DCAF12, DCAF15, DCAF5, DCAF6, DCAF8, DCPH1, DCPS, DCTN4, DDIT4, DDRGK1, DDX17, DDX18, DDX19A, DDX23, DDX27, DDX41, DDX42, DDX5, DDX52, DEAF1, DEGS1, DEK, DELE1, DENND2B, DENND6B, DERL1, DESI2, DHRS3, DIPK1A, DIS3, DIS3L2, DIXDC1, DMTF1, DMXL2, DNAJA1, DNAJA3, DNAJB5, DNAJC11, DNAJC21, DNAJC30, DNAJC5, DNM2, DNMT1, DOK3, DPH2, DR1, DST, DSTN, DUS1L, DUSP16, DVL2, DVL3, DYRK1A, ECE1, ECH1, ECPAS, ECSIT, EDC4, EDN1, EEA1, EEF1D, EEF2, EFL1, EFR3A, EFS, EGLN3, EGR1, EHBP1, EHBP1L1, EHD2, EHMT1, EIF2AK1, EIF2B1, EIF3G, EIF4A1, EIF4A2, EIF4ENIF1, EIF4G1, EIF5A, EIF5B, ELAVL1, ELF1, ELMOD3, ELN, ELOF1, EMC8, EMILIN1, EMSY, EOGT, EPAS1, EPB41L2, EPC1, EPM2AIP1, EPS15, EPS8, ERAL1, ERCC1, ERGIC3, ERLIN1, ERP29, ERRFI1, ESAM, ESS2, ESYT1, ETF1, ETFA, EVA1C, EXOSC8, EZH1, FAM114A2, FAM120A, FAM131A, FAM13A, FAM162A, FAM168A, FAM168B, FAM193A, FAM20B, FAM8A1, FAT4, FBN1, FBXL20, FBXO34, FBXW2, FECH, FEM1A, FEM1C, FERMT2, FGD6, FKBP10, FLII, FLOT2, FLT3LG, FNBP1, FNBP4, FOS, FOSB, FOSL2, FOXF1, FOXP4, FSTL1, FSTL3, FTH1, FUCA1, FUS, FUZ, FXYD3, FYCO1, FYRD1, FZD5, FZD6, G3BP1, GABARAPL1, GAP43, GAPDH, GAS2L1, GASK1B, GATAD2A, GBF1, GDI2, GGA1, GIMAP6, GIMAP7, GJC1, GLT8D1, GLUD1, GMPPB, GNE, GNG5, GNPNAT1, GOLGA2, GOLGA5, GOLGA7, GOLGB1, GOLIM4, GOLPH3, GORASP1, GPAA1, GPAT4, GPBP1L1, GPI, GPN2, GPR107, GPRC5B, GPS1, GPS2, GRK2, GRK5, GRN, GTF3A, GTF3C1, GTF3C5, GTPBP2, GYPC, H1-0, HACL2, HADH, HADHA, HADHB, HAND1, HCFC1R1, HCFC2, HDAC3, HDLBP, HEBP1, HECTD3, HERC2, HERPUD1, HEYL, HGS, HINT1, HIPK1, HK1, HM13, HMCN1, HMG20B, HMGXB4, HNRNPA0, HNRNPA1, HNRNPA3, HNRNPAB, HNRNPF, HNRNPH3, HNRNPK, HNRNPL, HNRNPM, HNRNPR, HNRNPUL1, HP1BP3, HS1BP3, HSBP1, HSP90AA1, HSP90AB1, HSP90B1, HSPA2, HSPA5, HSPA8, HSPA9, HSPD1, HYPK, IDH2, IFIT1, IFIT3, IGFBP4, IGFBP7, IKZF5, IL17RD, ILF3, INPPL1, INSIG2, IP6K1, IPO4, IPO5, IQSEC1, IRF2BPL, ISLR, IST1, ITGAV, ITGB1, ITGB4, ITPK1, ITPRID2, ITPRIP, ITPRIPL2, ITSN1, JAK1, JAK2, JAM2, JMJD8, JUN, KATNB1, KBTBD2, KCTD17, KCTD20, KCTD7, KDELR1, KDM2A, KDM2B, KDM3B, KHSRP, KIAA0232, KIAA1191, KIDINS220, KIF13B, KIF1A, KIF1C, KIF5A, KIF5B, KIFAP3, KIFC3, KIT, KLC1, KLF3, KLF6, KLF7, KLF9, KLHL21, KLHL25, KLHL26, KLHL29, KMT2B, KMT2D, KRABD5, KREMEN1, KTN1, KXD1, LAMB2, LAMTOR4, LAPTM4A, LARP4B, LATS2, LDB1, LGALS3BP, LGR4, LMAN1, LMF2, LMNA, LNPEP, LPCAT3, LRCH3, LRIG1, LRP1, LRP10, LRP5, LRRC42, LRRC59, LRRC8A, LRRFIP1, LZTS2, M6PR, MACF1, MAF1, MAK16, MAP1LC3A, MAP1S, MAP2K1, MAP2K5, MAP2K7, MAP3K3, MAP4, MAP4K4, MAP7D1, MAPK8IP3, MAPKAP1, MAPKAPK2, MAPRE1, MAPRE2, MBD1, MBD3, MBTPS1, MCCC2, MCL1, MCM3, MDH2, MDM4, MED15, MED22, MEGF8, MEIS1, MEPCE, MESD, METAP1, MFF, MFHAS1, MFN2, MGAT1, MGST2, MIB1, MICU1, MICU2, MIER2, MINDY1, MKRN1, MLLT6, MLX, MMP14, MOB1A, MON1A, MORC3, MPC1, MPDU1, MPND, MRPL12, MRPL20, MRPL38, MRPL4, MRPL40, MRPL47, MRPL9, MRPS14, MRPS24, MRPS26, MRPS27, MRPS31, MRPS34, MRPS35, MRPS6, MSL1, MTA1, MTA2, MTCH1, MTCL2, MTHFD2, MTIF2, MTIF3, MTMR2, MTOR, MTPN, MTRFR, MTX3, MUS81, MXD4, MYADM, MYC, MYCBP, MYCBP2, MYDGF, MYH11, MYH9, MYL12A, MYL12B, MYL6, MYLIP, MYLK, NAA16, NAA38, NAA50, NAB2, NACA, NACC1, NACC2, NAPA, NAT10, NAT9, NBAS, NBR1, NCAPH2, NCBP2, NCBP3, NCK1, NCOA5, NCOA6, NCOR2, NDEL1, NDFIP1, NDRG1, NDRG2, NDST2, NDUFA7, NDUFA8, NDUFB1, NDUFB7, NDUFS7, NDUFV2, NELFA, NENF, NF2, NFAT5, NFE2L1, NFKB2, NFKBIA, NFU1, NFYC, NGRN, NHLRC2, NIBAN1, NIBAN2, NIPSNAP2, NISCH, NKX2-3, NLRX1, NMB, NME3, NME7, NOL11, NOL3, NOLC1, NOP14, NOP58, NOSIP, NOTCH2, NOTCH3, NPLOC4, NPTN, NR1D1, NR4A1, NRXN2, NSD2, NSF, NSFL1C, NSRP1, NUBP2, NUCKS1, NUCLEOLIN, NUDC, NUDT16, NUDT21, NUDT3, NUDT6, NUMA1, NUP188, NUP42, NUP93, NUP98, NXF1, ODC1, OGDH, OLA1, OPLAH, ORMDL3, OSBPL1A, OSER1, OXR1, OXSR1, P3H4, P4HA1, P4HB, PABPN1, PACSIN2, PALLD, PAM, PANK4, PARD3, PARP1, PARP12, PARVA, PBRM1, PBXIP1, PCBP4, PCGF5, PCNP, PCNX3, PCYOX1, PDCD6, PDLIM4, PDLIM7, PDPK1, PEDS1, PELI3, PER3, PEX10, PEX19, PEX26, PFN1, PGM5, PHAX, PHC2, PHF2, PHLDA3, PHPT1, PIAS4, PICALM, PID1, PIK3R1, PIP4P1, PIP5K1C, PITPNA, PITPNB, PITPNM2, PKD1, PKM, PKN1, PLCB3, PLD3, PLEKHB1, PLEKHB2, PLEKHH1, PLEKHM2, PLN, PLOD3, PMP22, PMPCA, PMVK, PNISR, PNMA1, PNN, PNRC1, POGZ, POLDIP2, POLDIP3, POLR2K, POLR2L, POPDC1, PPAN, PPIH, PPM1F, PPME1, PPOX, PPP1R12A, PPP1R12B, PPP1R15B, PPP1R37, PPP2R1A, PPP2R5E, PPP4R3A, PPP5C, PPP6R2, PPP6R3, PPTC7, PRDM11, PRDX3, PRDX5, PREB, PRELID3B, PREP, PRIMA1, PRKAA2, PRKAR1A, PRKCD, PRKCSH, PRPF19, PRPF31, PRPF40A, PRPF40B, PRPF8, PRPH, PRSS53, PRUNE1, PRUNE2, PRXL2B, PSEN1, PSMA4, PSMA6, PSMA7, PSMB10, PSMB4, PSMB6, PSMC4, PSMD3, PSMD4, PSMD8, PSPC1, PTBP1, PTGES3, PTK2, PTMA, PTOV1, PTP4A2, PTPN18, PTPRA, PUM2, PVR, PWP1, PXN, PYGO2, QPCTL, QSOX1, R3HDM2, RAB11B, RAB11FIP1, RAB1A, RAB23, RAB2B, RAB35, RAB3A, RAB5B, RAB5C, RAB6A, RAB7A, RAB8B, RABL6, RACK1, RAD21, RAD23A, RAD23B, RAF1, RALBP1, RAMP2, RASSF8, RBFOX2, RBM14, RBM25, RBM39, RBM5, RBMS1, RBPJ, RC3H2, RELA, RELL1, REPIN1, REPS1, RESF1, RETREG3, REXO4, RFX2, RHOA, RHOG, RHOT2, RIC1, RIOK2, RIPOR1, RLF, RLIG1, RMND5B, RNASEH1, RNASEL, RNF112, RNF121, RNF123, RNF13, RNF145, RNF181, RNF19B, RNF20, RNF220, RNF31, RNF34, RNF4, RNF7, RNH1, RNMT, ROBO4, RPF1, RPL13A, RPL15, RPL27A, RPL32, RPL37A, RPN1, RPN2, RPRD1A, RPS12, RPS17, RPS21, RPS5, RPS6KA1, RRAGA, RRAGC, RRAS, RRN3, RSRP1, RTCA, RTCB, RTF1, RTF2, RUSC2, RWDD3, S1PR1, SAFB, SAMD4A, SAMD4B, SAR1B, SARAF, SARNP, SAV1, SBNO2, SCAF1, SCAF11, SCAMP2, SCMH1, SCN4B, SCRIB, SDF4, SDHAF2, SDHAF3, SEC13, SEC22A, SEC23A, SEC61A1, SEH1L, SEL1L, SEMA3C, SEMA6A, SENP3, SEPHS2, SEPTIN10, SERINC1, SERINC3, SERPINB6, SERPING1, SESTD1, SETBP1, SETD1B, SETD5, SF1, SF3A1, SF3B1, SFPQ, SFSWAP, SH3BGRL3, SH3D19, SH3GL1, SH3GLB1, SHC1, SIRT6, SIX5, SKP1, SLBP, SLC25A11, SLC25A36, SLC25A38, SLC25A42, SLC26A11, SLC26A6, SLC35B1, SLC35B2, SLC35F6, SLC38A1, SLC38A7, SLC39A1, SLC39A14, SLC39A3, SLC39A9, SLC44A2, SLC48A1, SLC61A1, SLC71A1, SLC7A1, SLCO2B1, SMAD9, SMAP2, SMARCA2, SMARCA4, SMARCB1, SMARCD3, SMG1, SMTN, SMURF1, SNAPC2, SNAPIN, SNF8, SNRPB2, SNUPN, SNX18, SNX33, SNX9, SOCS3, SOCS5, SOCS6, SORBS3, SOX13, SP110, SPACA6, SPARC, SPATA2, SPECC1L, SPEG, SPEN, SPHK2, SPOPL, SPPL2A, SPSB3, SPTAN1, SQSTM1, SRC, SRF, SRP14, SRP68, SRPRA, SRRM2, SRSF2, SRSF3, SRSF4, SRSF5, SSBP3, SSH3, SSNA1, SSRP1, SSU72, ST13, STARD7, STAT1, STAT2, STAT3, STAU2, STIM1, STIM2, STK36, STOM, STRN3, STT3A, STT3B, STX16, STXBP3, SUFU, SUN2, SUPT5H, SUPT6H, SUPT7L, SURF4, SUSD6, SYNE1, SYNGR1, SYPL1, SZRD1, TAB2, TACC1, TADA1, TADA3, TAF4, TAF7, TAGLN, TANGO2, TATDN2, TBC1D17, TBCEL, TBKBP1, TBL1XR1, TCAIM, TCERG1, TCF7L2, TCIRG1, TCTA, TEF, TENT4A, TENT5A, TERF2IP, TESK1, TEX261, TEX264, TFDP2, TGFB1, TGFB1I1, TGFBR2, TGFBR3, THBD, THRA, TIAL1, TIMMDC1, TIMP2, TINAGL1, TJAP1, TLN1, TLN2, TM2D3, TM9SF1, TM9SF3, TM9SF4, TMBIM6, TMED10, TMED2, TMED9, TMEM109, TMEM123, TMEM127, TMEM131, TMEM147, TMEM160, TMEM161A, TMEM161B, TMEM167A, TMEM167B, TMEM185B, TMEM200B, TMEM259, TMEM273, TMEM41B, TMEM42, TMEM59L, TMEM86B, TMF1, TMX3, TNFRSF1B, TNIP2, TNRC18, TNRC6A, TNRC6B, TNS1, TOB1, TOMM22, TOMM40, TOMM5, TOP2B, TOR1A, TOX, TP53TG5, TPCN1, TPD52L2, TPM3, TPP1, TPT1, TRAF5, TREH, TRIB1, TRIM28, TRIM44, TRIM52, TRIO, TRIP12, TRIP4, TRMU, TRUB2, TSC22D1, TSKU, TSPAN14, TSPAN18, TSPAN8, TSPYL5, TSSC4, TTC17, TTC19, TTYH1, TUBA1B, TUBB3, TUBGCP2, TWF2, TXLNA, TXNIP, TXNL1, TXNL4A, TYK2, TYROBP, U2AF2, UBA2, UBAC2, UBE2F, UBE2G1, UBE2H, UBE2R2, UBE2Z, UBE4A, UBP1, UBQLN1, UBR1, UBXN4, UCKL1, UGCG, UNK, UPF1, UPF2, UQCR11, UQCRC2, URGCP, URM1, USP15, USP16, USP19, USP20, USP21, USP28, USP30, USP5, USP8, UTP18, VAMP3, VAMP8, VASP, VAV2, VCF1, VCP, VEZF1, VIM, VIRMA, VKORC1, VPS13D, VPS26B, VPS39, VPS54, WASL, WDR1, WDR33, WDR43, WDR59, WDR82, WDR83OS, WHAMM, WIZ, WNK1, WRAP73, WWTR1, XPO1, XPO6, XRCC6, YAE1, YAP1, YARS1, YDJC, YIF1B, YIPF3, YIPF4, YPEL5, YWHAG, YWHAH, YWHAZ, YY1, YY1AP1, ZBTB1, ZBTB20, ZBTB47, ZBTB7A, ZC3H11A, ZCCHC24, ZFC3H1, ZNF106, ZNF142, ZNF174, ZNF213, ZNF24, ZNF274, ZNF280D, ZNF282, ZNF358, ZNF395, ZNF414, ZNF444, ZNF48, ZNF512B, ZNF579, ZNF598, ZNF609, ZNF639, ZNF646, ZNF672, ZNF703, ZNF768, ZNF777, ZNF791, ZNF830, ZNF853, ZNRD2, ZPR1, ZSWIM8, ZYX
Column: 41467_2020_20087_MOESM11_ESM.xlsx-Supplementary_Data_8B-MohammadiVg_CLNSGM
Caption: S-LDSC. We determined that the non-coding annotations retained the bulk of the overall signals (**8**)  Supplementary Dataset 8

Paper: PMC7721881 (part 67 of 81)
